Gene lists read by software from the paper's tables and supplementary files (Rummagene). Names were converted to human gene symbols, whatever the organism studied; row order is not kept.

Genes (7): C2, C3, C4A, C5, C6, C7, C9
Column: 41431_2020_Article_739.nxml--Unnamed_0
Caption: NameSYTWIF1ANGPT4DKK1SCINARMH1COL8A2MMP14PLCD1SPACA9FGF1SOSTSFRP4CHIT1IRX5KLK4TPBGCOL11A1MEPENEXNPDE5APRKG1RAB27BATP13A4

Genes (5): MT-ND1, NDUFB10, NDUFB11, NDUFB9, NDUFV3
Column: 41431_2020_Article_739.nxml--OXPHOS_Subunits
Caption: NameSYTWIF1ANGPT4DKK1SCINARMH1COL8A2MMP14PLCD1SPACA9FGF1SOSTSFRP4CHIT1IRX5KLK4TPBGCOL11A1MEPENEXNPDE5APRKG1RAB27BATP13A4

Genes (11): ATP1A3, COL11A1, COQ7, GNB1, MFN2, MN1, PACS1, PRF1, PTPN11, SKIC2, SPTAN1
Column: 41431_2020_Article_739.nxml--Gene
Caption: NameSYTWIF1ANGPT4DKK1SCINARMH1COL8A2MMP14PLCD1SPACA9FGF1SOSTSFRP4CHIT1IRX5KLK4TPBGCOL11A1MEPENEXNPDE5APRKG1RAB27BATP13A4

Genes (23): ANGPT4, ARMH1, ATP13A4, CHIT1, COL11A1, COL8A2, DKK1, FGF1, IRX5, KLK4, MEPE, MMP14, NEXN, PDE5A, PLCD1, PRKG1, RAB27B, SCIN, SFRP4, SOST, SPACA9, TPBG, WIF1
Column: 41431_2020_Article_739.nxml--Transcripts_associated_with_higher_TB-BMD_positive_and_lower_TB-BMD_negative_effect_direction
Caption: NameSYTWIF1ANGPT4DKK1SCINARMH1COL8A2MMP14PLCD1SPACA9FGF1SOSTSFRP4CHIT1IRX5KLK4TPBGCOL11A1MEPENEXNPDE5APRKG1RAB27BATP13A4

Paper: PMC7705438
